Paper: PMC6828681
Source: Rummagene, which extracts columns of genes from supplementary tables. Genes are given as human symbols even where the study used another organism, and not in the table's order.

Column: 41598_2019_52375_MOESM5_ESM.xlsx-Gene_list_in_red_module-Name
Caption: for genes in group A. 732 genes in 8 treatment groups were separated into 1**4**  Supplementary Dataset 4
Genes (43): AMIGO2, EIF1AD, LAMA1, ANKRD33B, MGA, ZNF562, ZNF28, PPIF, ZNF468, TNFRSF10A, BAG5, TUFT1, TIGAR, AKAP12, MTX3, ZNF611, RIPK2, PELI1, PLAUR, RIOK3, EIF2AK2, AMMECR1L, NOCT, TENT5B, RAB2B, IL23A, STYK1, TRIM38, S1PR3, SDCBP, NFIA, CD274, RAB21, ABL2, PTGS2, PKP4, PPCDC, TP53BP2, CDK12, MYD88, RELB, TDG, TFIP11
